Gene lists read by software from the paper's tables and supplementary files (Rummagene). Names were converted to human gene symbols, whatever the organism studied; row order is not kept.

Genes (9): B3GALT4 B4GALT6 ST3GAL2 ST3GAL5 ST6GALNAC3 ST6GALNAC5 ST8SIA1 ST8SIA5 UGCG
Column: cells-02-00751.pdf-0-Gene

Paper: PMC3972652
